Source: Rummagene, which extracts columns of genes from supplementary tables. Genes are given as human symbols even where the study used another organism, and not in the table's order.

Genes (240): ABCA1, ACTA1, ACTB, AIFM2, AKTIP, ALG2, ALMS1, AMOT, AMOTL1, AMOTL2, ANKHD1, ANP32A, ANXA1, ANXA2, APEX1, APOE, APP, AQP2, ARF1, ARRDC1, ARRDC3, ATG7, ATG9A, AURKA, AURKB, BAG6, BANF1, BCL2, BCR, BECN1, BIN1, BIRC6, BRCA2, BROX, BST2, CAPN7, CASP8, CASP9, CAV1, CBL, CBLB, CC2D1A, CC2D1B, CCL2, CD2AP, CD4, CD40, CD63, CDIP1, CDK1, CDKN1A, CEP55, CHMP1A, CHMP1B, CHMP2A, CHMP2B, CHMP3, CHMP4A, CHMP4B, CHMP4C, CHMP5, CHMP6, CHMP7, CLDN1, CLTC, CRK, CTNNB1, CUL3, CXCL12, CXCR1, CXCR4, DEPTOR, DIABLO, DOCK7, DTX3L, EEA1, EGF, EGFR, ELL, EPCAM, EPS15, ERBB2, FMR1, GHR, GPR143, GSK3B, HEBP2, HGS, IGF2R, IL6, IMPDH2, IQGAP1, IRF3, IRS4, ISG15, IST1, ITCH, KATNA1, KCNJ1, KCNJ2, KCNN4, KIF11, KIF13A, KRAS, KRT15, LAMP1, LAPTM4A, LAPTM4B, LDLR, LDOC1, LEMD2, LITAF, LMNA, LRRK2, LRSAM1, MAP1LC3B, MAP1LC3C, MAPT, MGRN1, MICAL1, MITD1, MLKL, MUC1, MVB12A, MVB12B, MYC, MYD88, NDFIP1, NDP, NDRG1, NEDD4, NEDD4L, NLRP3, NOD2, NPC1, NPC2, NRG1, PACSIN2, PDCD6, PDCD6IP, PICALM, PIK3C2A, PIK3C3, PIK3R4, PLD3, PLK1, PMEL, PPP1R12C, PPP2R3B, PRKN, PRMT1, PTPN23, PTPN9, RAB11A, RAB27A, RAB31, RAB35, RAB5A, RAB7A, RABEP1, RABGEF1, RHOA, RHOB, RILP, RNF11, RNF126, RNF152, RNF41, ROCK1, RUBCN, SCAMP3, SDC4, SDCBP, SEPTIN6, SEPTIN7, SH3KBP1, SH3YL1, SLC20A1, SNF8, SNX3, SNX5, SPART, SPAST, SPRY2, SQSTM1, SRC, STAM, STAM2, STAMBP, TANK, TARDBP, TBK1, TEX14, TFEB, TFRC, TGFBRAP1, TLR4, TMBIM1, TMEM106B, TNF, TNFRSF1A, TOM1, TOM1L1, TOM1L2, TPX2, TRIM41, TRPC6, TSG101, TTC19, TUBA1A, TUBB6, UBAP1, UBE2I, UBE4B, UFD1, ULK3, USP8, UVRAG, VCP, VPS11, VPS13D, VPS16, VPS18, VPS25, VPS28, VPS35, VPS36, VPS37A, VPS37B, VPS37C, VPS37D, VPS39, VPS4A, VPS4B, VTA1, WWP1, WWP2, ZFYVE19, ZFYVE26, ZFYVE9
Column: 12935_2025_3659_MOESM1_ESM.xlsx-Sheet1-ID

Genes (149): ABCA1, ACTB, AIFM2, AKTIP, ALG2, ALMS1, AMOT, AMOTL1, AMOTL2, ANP32A, ANXA1, ANXA2, APEX1, APOE, APP, ARF1, ARRDC1, ARRDC3, ATG7, ATG9A, AURKB, BAG6, BANF1, BIN1, BST2, CAPN7, CASP9, CAV1, CBLB, CC2D1A, CC2D1B, CCL2, CD4, CD40, CD63, CDIP1, CDK1, CDKN1A, CHMP2A, CHMP2B, CHMP3, CHMP4A, CHMP4B, CHMP4C, CHMP5, CLTC, CRK, CXCL12, CXCR4, DEPTOR, DIABLO, DOCK7, DTX3L, EEA1, EGFR, ELL, EPCAM, EPS15, ERBB2, FMR1, GSK3B, HEBP2, HGS, IGF2R, IMPDH2, IQGAP1, IRF3, ISG15, IST1, KCNJ2, KCNN4, KIF11, KIF13A, KRAS, LAMP1, LAPTM4A, LAPTM4B, LDLR, LDOC1, LEMD2, LMNA, LRSAM1, MAP1LC3B, MITD1, MLKL, MUC1, MVB12A, MYC, NDFIP1, NDP, NDRG1, NEDD4, NEDD4L, NPC1, NPC2, PDCD6, PDCD6IP, PICALM, PIK3C3, PLD3, PPP2R3B, PRMT1, RAB27A, RAB31, RAB5A, RAB7A, RABEP1, RABGEF1, RHOA, RILP, RNF11, RNF126, RNF152, RNF41, ROCK1, SDCBP, SH3KBP1, SNF8, SNX3, SRC, STAM, STAMBP, TANK, TARDBP, TBK1, TFRC, TLR4, TNFRSF1A, TOM1L2, TPX2, TRIM41, TRPC6, TSG101, TTC19, UBE4B, ULK3, USP8, VPS13D, VPS16, VPS18, VPS25, VPS37B, VPS37C, VPS37D, VPS39, VPS4A, WWP1, ZFYVE19, ZFYVE26
Column: 12935_2025_3659_MOESM2_ESM.txt--immuneGene

Paper: PMC11783933
